Source: Rummagene, which extracts columns of genes from supplementary tables. Genes are given as human symbols even where the study used another organism, and not in the table's order.

Genes (5): ID1, MITF, NDUFB6, PPP1CB, TDO2
Column: 13021_2020_152_MOESM2_ESM.xlsx-2_6-Unnamed_3
Caption: datasets supporting the results of this article are included within Additional files 1 and **2**  Additional file 2. Primary data collected from Thalawathugoda wetland park. This database contains data that were used in the study - Estimation of aboveground and belowground carbon stocks in urban freshwater wetlands of Sri Lanka. The database particularly contains data obtained from Thalawathugoda wetland park which is one of the study sites included in the study. Each sheet contains data belonging to 7 fields: Local name of the species (Sinhalese name), scientific name, species ID (as assigned by the authors), wood density, height, diameter at breast height (DBH) and biomass of the tree. Wood density values used for calculating biomass were obtained mainly from [43] and [44]

Paper: PMC7469107
